Paper: PMC3180439
Source: Rummagene, which extracts columns of genes from supplementary tables. Genes are given as human symbols even where the study used another organism, and not in the table's order.

Column: 1756-8722-4-36.nxml--Gene
Caption: single mutations identified in AML. ITD mutations of the FLT3 gene occur in approximately **2**  Clinical features of gene mutations in AML (class I mutations)FLT3-ITD-TKD-WTPTPN11NRASKITCBL
Genes (5): CBL FLT3 KIT NRAS PTPN11
